Source: Rummagene, which extracts columns of genes from supplementary tables. Genes are given as human symbols even where the study used another organism, and not in the table's order.

Genes (9): ASB5 LAMB1 RAPGEF5 CAND2 ABCG1 ADGRL2 ZNF865 IGF2 SPAG5
Column: JCSM-17-e70391-s002.pdf-14-SCARNA21; JCSM-17-e70391-s002.pdf-14-ENSG00000252835

Genes (8): PXDN FSCN1 WWTR1 CDK6 ABRA TMEM266 NFATC1 PLA2G4E
Column: JCSM-17-e70391-s002.pdf-15-GPR157; JCSM-17-e70391-s002.pdf-15-ENSG00000180758

Paper: PMC13613424
